Paper: PMC12494438
Gene lists read by software from the paper's tables and supplementary files (Rummagene). Names were converted to human gene symbols, whatever the organism studied; row order is not kept.

Column: 10-1055-s-0044-1801280.nxml-Table_5-Target_proteins
Genes (5): MMP7, MMP20, BMP7, COL1A1, CD44
